Paper: PMC10828277
Gene lists read by software from the paper's tables and supplementary files (Rummagene). Names were converted to human gene symbols, whatever the organism studied; row order is not kept.

Column: 11357_2023_1001_MOESM2_ESM.xlsx-Supplementary_table_2-Unnamed_1
Genes (153): IFNG TIMP1 VEGFA ZFP36 IL11 MKI67 PGF BMI1 HMGA2 MTOR ICAM1 CEBPB CENPA IGFBP7 MAPK11 CXCR2 CSF3 BCL2L2 ATM CDK4 MMP9 BRD4 CCL20 MYC JUN PLAUR CCL26 STAT1 IL6ST FOXO1 CXCL6 COL2A1 LMNB1 IL7 CTSB VEGFC RB1 BCL2L11 MMP7 CHEK2 CCND1 IGFBP3 TNFRSF10D ITGB1 RELB TIMP2 IL11RA E2F1 IGFBP6 SRSF1 IL1A MMP12 AREG CCL13 CDKN2A MMP10 FAS MMP14 CCL11 CCL2 CDKN2D MMP3 RBL2 TNFRSF10C ID1 CCL7 CXCL2 PDGFA GLB1 CCNB1 MMP13 STAT2 EGFR FN1 CTNNB1 ICAM3 EGF MAPK13 IGFBP2 TP53 CDK2 STAT4 SERPINB2 IL15 FGF7 IGFBP4 RBL1 HGF ETS1 PML IL6 TNFRSF11B FOXO4 FOXO3 CCL8 ELK1 CXCL8 MAPK14 IGFBP5 IL1B GATA4 VCAM1 VEGFB NFKB1 CCL16 PIGF HMGB2 EREG SERPINE1 NGF CXCL12 IL5 TNFRSF1A MAPK12 BBC3 CDKN1A SIRT1 ANG IL13 CCNA1 HMGB1 CDKN1B BCL2L1 CDK6 CXCL1 CSF2 KITLG CCN1 ATG5 IRAK1 BCL2 FGF2 MET IL10 PLAU CXCL5 NRG1 MMP2 CCNE1 PLAT MIF FOS ZNF410 MAP2K4 CCL27 MMP1 ELAVL1 TNF CCL3 MYBL2 HNRNPD IFNA1 CXCL3

Column: 11357_2023_1001_MOESM2_ESM.xlsx-Supplementary_table_2-Unnamed_2
Genes (155): TIMP2 ID1 CXCL5 CCL2 NFKB1 MMP10 CSF2 TNFRSF10D MYC IGFBP2 BBC3 MYBL2 FGF7 MAP2K4 ICAM1 TNFRSF1A MMP9 ELK1 IL1B RBL1 E2F1 ANG ETS1 IFNG CCL20 SERPINB2 IL6 SRSF1 IFNA1 LMNB1 AREG CXCL1 KITLG CDKN1B ITGB1 MKI67 FOXO1 PDGFA CXCL8 CXCL12 FOS MAPK12 VEGFC CTSB IL6ST PGF HNRNPD MMP12 IGFBP3 CDK2 CDKN2D GATA4 NRG1 MT-CO2 MAPK13 RELB CENPA MMP3 CCNE1 BRD4 RBL2 CCND1 FOXO3 HGF IL1A CDKN2A JUN BCL2L1 BCL2L11 CCL3 CCNB1 MMP2 MMP1 MAPK11 MTOR EGFR CDKN1A TNFRSF11B IL11 ZNF410 CSF3 CCL13 IRAK1 IL15 MIF CXCL6 VEGFB SERPINE1 SIRT1 HMGB1 PML NGF MMP13 CHEK2 IL13 FN1 IL7 TNFRSF10C PLAT CCL11 TNF PIGF ATM MMP14 ATG5 RB1 CCL27 CXCL3 IGFBP7 IL11RA COL2A1 EREG CCL16 CCL8 STAT2 VEGFA FOXO4 VCAM1 IL5 MAPK14 CTNNB1 BCL2 HMGA2 FAS PLAU GLB1 CEBPB ZFP36 PLAUR ELAVL1 BCL2L2 BHLHE40 CDK4 BMI1 STAT4 MET IGFBP4 CCL7 FGF2 IL10 CCL26 IGFBP5 STAT1 ICAM3 CDK6 CCNA1 CXCR2 EGF HMGB2 TIMP1 MMP7 TP53 CCN1 IGFBP6 CXCL2

Column: 11357_2023_1001_MOESM2_ESM.xlsx-Supplementary_table_3-Supplementary_table_3_The_24_differentially_expressed_senescence_genes_for_endotype_1; 11357_2023_1001_MOESM2_ESM.xlsx-Supplementary_table_3-Unnamed_1
Genes (24): RBL2 FN1 SIRT1 SRSF1 CDK2 FOXO1 BCL2L2 MAPK14 ATM FGF2 BMI1 CDKN1B IL6ST NFKB1 STAT1 MAP2K4 RB1 BCL2 CCN1 TNFRSF11B ETS1 KITLG FOXO4 MET

Column: 11357_2023_1001_MOESM2_ESM.xlsx-Supplementary_table_4-Supplementary_table_4_The_51_differentially_expressed_senescence_genes_for_endotype_2; 11357_2023_1001_MOESM2_ESM.xlsx-Supplementary_table_4-Unnamed_1
Genes (25): CEBPB BBC3 IRAK1 BCL2L1 CTSB CCL3 MMP14 MMP1 MMP2 CXCL2 CXCL1 IGFBP4 MMP13 IL6 RELB MMP9 IL10 IGFBP7 CCL2 CXCL3 VEGFC CXCL8 PLAU VEGFB CXCL12

Column: 11357_2023_1001_MOESM2_ESM.xlsx-Supplementary_table_4-Unnamed_4; 11357_2023_1001_MOESM2_ESM.xlsx-Supplementary_table_4-Unnamed_5
Genes (25): PGF FAS MMP3 BCL2L11 E2F1 ID1 PLAT PDGFA CCND1 CCNB1 TIMP1 MKI67 MYC CDKN1A ICAM3 FGF7 MAPK12 LMNB1 TNFRSF1A IGFBP6 JUN PLAUR PML BRD4 CDKN2D

Column: 11357_2023_1001_MOESM2_ESM.xlsx-Supplementary_table_6-Supplementary_table_7_Drug-gene_interactions_for_the_10_most_significantly_differentially_expressed_drugs_of_endotype_1
Genes (5): FGF2 RBL2 IL6ST SIRT1 BCL2
